Source: Rummagene, which extracts columns of genes from supplementary tables. Genes are given as human symbols even where the study used another organism, and not in the table's order.

Genes (10): ARID1A, ERBB2, MLH1, MME, MSH2, MSH6, MUC2, MUC5AC, MUC6, PMS2
Column: CAM4-7-5145-s002.docx-0-Supplementary_Table_S1_Antibodies_used_for_immunohistochemical_studies
Caption: and gastric phenotype (MUC5AC and MUC6).21 Primary antibody and staining conditions are shown in **Table S1**  Click here for additional data file

Paper: PMC6198208
